Gene lists read by software from the paper's tables and supplementary files (Rummagene). Names were converted to human gene symbols, whatever the organism studied; row order is not kept.

Genes (9): C6, C12orf57, C4A, C2, C5, C7, C3, C9, SUPT20H
Column: pone.0322575.s001.xlsx-Sheet2-Unnamed_0; pone.0322575.s001.xlsx-Sheet2-Unnamed_27; pone.0322575.s001.xlsx-Sheet2-Unnamed_64; pone.0322575.s001.xlsx-Sheet2-Unnamed_104; pone.0322575.s001.xlsx-Sheet5-Unnamed_0; and 8 more

Paper: PMC12404562
